Paper: PMC10809681
Gene lists read by software from the paper's tables and supplementary files (Rummagene). Names were converted to human gene symbols, whatever the organism studied; row order is not kept.

Column: 12915_2024_1828_MOESM1_ESM.xlsx-Table_S6-Unnamed_4
Genes (94): LCLAT1, RAB22A, PCCB, HRH1, SYNJ2, DXO, CDC27, ABLIM1, EGFR, HLA-DPA1, HTR6, RNPEP, PARP4, HS3ST3A1, NALF1, TMOD1, CMTM8, PRDM16, TRAPPC9, TENM4, LRP1B, CAPZB, CORO2A, OSBP2, LUZP2, PFKP, DLGAP1, ARHGEF10, STAG1, GRIP1, CCHCR1, MACROD2, POMP, CD74, HS3ST4, AGPAT1, ROR2, IFIT1, AK7, GADL1, GPHN, CRISPLD2, GRIK1, CR1, GREB1, AUTS2, TRIM10, ANKRD11, IQSEC1, ANKS1B, DCDC2C, TANC1, KLHDC8A, TNXB, CDH20, TSHZ2, TRIM40, MUCL3, ATRNL1, BPHL, ZCCHC10, TRIM31, KCNC2, FBP1, PTPRT, HLA-DPB1, HLA-A, MTHFR, UPF2, MUC22, GRM4, TRIM15, FBXO25, LETM2, GOLGB1, PAK5, SLC25A22, RNF5, IMMP2L, PSORS1C1, CPLX4, EGFL8, UTP23, SLC24A3, ENOSF1, TCF19, SKIC2, DOCK9, RSPO1, PDE10A, CHST9, ADORA3, SCARB1, ADAMTS16

Column: 12915_2024_1828_MOESM1_ESM.xlsx-Table_S6-Unnamed_10
Genes (156): CYP24A1, ADGRD1, DNAH11, TAFA5, UGT1A8, MKI67, NOTCH4, UGT2B4, SHC3, STK10, ATXN1, WWOX, DPPA4, LHPP, TOMM40, TSBP1, SAMD4A, MMP14, HLA-DPA1, ZMIZ1, NAV1, DDR1, ADAMTS17, C7orf33, CYP19A1, CDV3, ABLIM2, TENM4, LVRN, DENND2B, SRRM4, ARL14EPL, GALNT18, PPARA, MTSS1, CLDN14, SYNE3, GABBR1, PKD1L2, TGFBR2, MECOM, ESR1, DAPK1, MTHFD1L, RPH3AL, COTL1, SNX29, ERG, GNG2, RARB, SULT1A1, SLC24A4, HJURP, ABCC6, MBP, TACC2, MME, ZBTB38, ST6GAL1, ADIPOQ, ZFR, BTNL2, HMCN2, ASAH1, LRRC4C, PSORS1C1, CDH13, DSCAM, SLC7A7, FMNL3, HK2, COL13A1, AGT, TRPM8, RBFOX1, RYR3, TNFRSF11A, OXR1, SAMD12, SLCO2A1, SLCO3A1, COL4A2, TCERG1L, NLRP5, EVC2, GALNT2, ACOXL, SEMA7A, RAPGEF5, HLA-DOA, TEAD1, NWD2, KDR, EIF5, DSCAML1, TLR10, PTPRE, ITM2C, AHNAK, AQP1, CNTN4, TTC23L, ADAMTS2, DGKD, PXYLP1, DGKI, PDE3A, B4GALNT3, TRIM6, HLA-DRA, SLC17A6, GRIN2B, SSC5D, DOCK8, RGS6, PRKCA, CCND2, WNT5B, CRYGC, SPNS3, PTPRN2, TMEM132C, KCNK9, MICAL2, TTLL12, KIRREL3, CSMD1, MDGA2, NALF1, CAMK1D, CTNNA2, ADAM12, CCHCR1, RNF166, HLA-DPB1, ADAMTS16, COMT, CCDC28A, COL18A1, NCOR2, SERPINA6, TRPM5, MTUS1, CREB5, SOX5, PTPRD, MUC22, CARMIL1, ABCA4, SLC6A6, PCDH7, LIPC, C2CD2, UGT1A7, TP63, PRKCE

Column: 12915_2024_1828_MOESM1_ESM.xlsx-Table_S6-Unnamed_16
Genes (161): NCAPH2, SEMA6D, SDK2, SPTBN5, SLC2A9, ZSCAN5B, DEPTOR, GAS7, SMOC2, PLXNA4, NWD1, ZMIZ1, PRKCB, POU2F3, CCHCR1, DAAM2, RSPO2, MUC22, HECW1, STAB2, RCSD1, KIRREL3, SUMF1, AKAIN1, ASIC2, FMN1, KCNK2, CYYR1, KMO, PAPPA, KCNK12, MCTP1, PDZD2, LRRC34, GHRHR, NPAS3, ENPP6, ACTR2, FRMD6, TRABD2A, TRIM26, LTBP1, BDH1, CPPED1, NCOR2, TMEM117, VLDLR, RPP21, ERICH1, RGS4, LMTK1, NFASC, JAKMIP1, CUX1, CNTNAP2, JDP2, CPLX2, PRR5, NAV1, ANXA11, SAMD4A, ABR, TMEM51, LPP, SMIM19, MBP, EPHA10, SLCO1C1, COL6A6, CNTN4, BCL11A, ANXA13, UBE2QL1, F13A1, ATP2B2, RGMA, MAGI2, CELSR1, PREP, PSD3, ITIH2, CHLSN, CYTH3, RBFOX3, AKAP6, MMP17, GABRG3, RNF214, ZNF169, TACR3, SORBS2, UBAC1, CACNB2, NEDD9, ACOT7, TP63, CSMD1, PRDM6, MYO1D, MSI2, ZNF385B, ARHGEF12, VWA3A, SPTB, PAK6, TM2D1, ABCC11, MORN2, SLC25A48, WTIP, CCDC42, ERC2, COLEC12, PARVA, ABCC1, CBFA2T3, IL12A, LPAR1, PFKP, NPAS2, SPMAP2, ABCA4, ABTB2, CDHR3, MYOM1, CCDC92, ZBTB16, MAGI1, CSMD2, TAGLN3, OR10C1, CACNA1D, RAB27B, SORCS2, GREM2, PRKAG2, NRM, BDKRB2, CNTN5, SLC35F3, SPATS2, PSORS1C1, KCNN3, CDH13, MTHFD1L, LDLRAD4, RXRG, SGCZ, GLP1R, PTPRN2, PTPRD, PTPRT, XKR6, DOCK1, PRRC2A, CYB5B, TRIB3, HAS1, ABLIM3, B3GAT2, CCDC85A

Column: 12915_2024_1828_MOESM1_ESM.xlsx-Table_S7-Unnamed_4
Genes (160): GLIS3, GPC5, THPO, TEX2, MUC19, TBC1D5, SAMD4A, DSCAM, ATP8B1, ANKRD31, PLAG1, MSI2, FSCN3, CACNA1A, TIMD4, TM7SF3, CNTN5, TARBP1, SLC16A12, N4BP2L2, THEMIS, CDH10, SLC4A7, TBX2, IGHMBP2, RAP1A, GOLGB1, ARHGAP31, ESRRG, FREM2, MGAT5B, CHST11, ARHGAP15, LHFPL3, EAF2, TC2N, NOL10, CNTNAP5, ITPRID2, AK7, SMYD4, CTNND2, PLEKHG1, FAR2, DRC4, GPM6A, MCTP1, CARMIL1, URGCP, CSMD1, UBR2, CCND3, STK10, FLRT2, RAMP1, LUZP2, TMEM260, PRKCI, CDKAL1, SEMA5A, IZUMO1, AAGAB, TMEM229B, CHST10, TRDN, DNHD1, SLC51A, CAPN8, HECW1, SPIDR, DNAH17, PALM2AKAP2, CHRNB3, PDLIM3, CRISPLD2, NELL1, STAB1, GNL3, MDGA2, RHOJ, GRIN2A, GMPR, FBXO40, CELF2, PDE7B, YAF2, FANCA, CDH13, ZFHX4, FCAR, ARK2C, NPSR1, IFNLR1, CDH12, ATP2C2, NXPH1, PLSCR4, TG, GLYR1, DENND5B, RAD23B, SLC7A14, GREM2, PLD1, ACSS3, ST3GAL1, CABIN1, PTK2B, NRG3, GABRG3, NOL11, TSHZ3, ALCAM, LRRC4C, DNAH6, SYNPO, SLCO3A1, WWOX, ATP8A2, LYN, TBC1D1, PBRM1, ARL15, NELFA, TK1, RPS6KA2, AKAP6, VEZT, COL6A6, LAMA1, JAK1, OR52E2, LGMN, TRABD2B, SNX4, TAF2, TMEM8B, NT5DC2, EPHA3, PYM1, HEXB, PPP1R1C, NALCN, NQO1, UBTD2, HS3ST3A1, KLHL6, POLN, PRKG1, VGLL4, USF1, WDR41, CTNNA3, FBLN2, DAB1, CXCR1, NIPA1, DEPTOR, RAPGEF4, CDS1

Column: 12915_2024_1828_MOESM1_ESM.xlsx-Table_S7-Unnamed_10
Genes (159): ETFA, ARID1B, CYP4F12, CDH4, CEP112, RXRA, COL22A1, KIAA0930, VANGL1, SDK1, PLSCR4, CENPO, KCNMA1, CAMK1D, ZNF180, KIN, PARVB, HELZ, CDH13, AMPH, SLC38A9, TNPO3, NOS2, ASTN2, DOCK4, DPYD, TTR, OAT, RTN3, DAB1, GNA14, PTPRD, SEMA6D, SLC14A2, HIVEP3, SLC13A3, NOX4, OPCML, IQCE, SDK2, UNC5D, GRIN2A, PALLD, SAMTOR, SEC16B, CUL4A, MTR, UGT1A4, IQSEC1, ZDHHC23, TWIST2, GTF2A1, ATG7, CMTM8, MGAT5B, SHANK2, MAGI2, VAV2, NCOA3, CEACAM20, SIRPB1, COPZ2, PDE1A, TTC8, PGM5, LINGO2, IFT57, CADPS, COLQ, MNT, FAM171A1, FSTL4, ZFP1, EPB41L4A, ST6GAL2, ATP10A, RYR3, ZNF385D, PML, F13A1, ADCY3, RGS9, RXFP2, MAML3, PHF21B, SPAG16, NETO1, TMEM135, PRICKLE2, ADAMTSL1, CTC1, ATRN, SLC9C1, TNS3, FAF1, TFB1M, PIEZO1, WWC1, FAM20B, SCARA3, GALNT18, ZFHX4, IGF2BP2, WHRN, POMP, UBXN7, BTBD7, DACH1, GABBR2, DNAJA2, KANK1, UNC79, ERG, CLU, ELMO1, FGF14, RALYL, NFIX, CA10, AHRR, TRPM8, ACOXL, DHFR, RGS7, PCSK6, UGT1A8, AAMDC, BPIFB6, ZDHHC19, LARS2, RARB, MCTP2, CSMD1, UBE2E3, NAV3, OSBPL3, MARCHF8, AUH, CLEC4M, TDRD9, LAMA5, PYROXD2, SLC12A1, LRP2, GNG4, NEGR1, SYNPO, CREB3L2, WWOX, KLF12, TMEM132D, RAPGEF4, SORCS2, ROBO1, CD109, RPS6KA2, TBC1D21, TEX2, KAZN

Column: 12915_2024_1828_MOESM1_ESM.xlsx-Table_S7-Unnamed_16
Genes (161): MSI2, HNF1B, BSG, PNLIPRP3, TP63, CARMIL1, ADAMTS2, ADGRG3, ABCC4, RGS6, VPS8, CPT1C, UGT2B4, SEC14L1, ZBTB38, TLR10, MTSS1, ERG, FMNL3, MUCL3, PXYLP1, DSCAM, CDH13, COL18A1, PRIMA1, PTPRE, NOS1, NAV1, GABBR1, LIPC, CES1, ADAM12, ADIPOQ, GALNT2, TRIM6, COL13A1, SPNS3, TENM4, NOTCH4, ZNF385D, CD34, UGT1A7, LHX4, TOX2, ABCC6, CARD11, DRC4, B4GALNT3, C7orf33, MKI67, SAMD4A, KIAA1217, BTNL2, MBP, RAPGEF5, SNX29, C2CD2, RGS7, PTPRD, RIMBP2, RBFOX1, NRP2, ABLIM2, CTNNA2, RARB, MCHR1, HK2, LDLRAD4, GPHB5, CREB5, KSR2, MROH2A, COTL1, HLA-A, GCNT2, DGKD, CNTN4, SLC7A7, MECOM, TIPE1, STK32B, TRPM8, RYR3, TGFBR2, DOCK8, CAMK1D, MICAL2, DCC, CLDN14, ADAMTS17, PSORS1C1, TSBP1, LHPP, WNT5B, TEAD1, ATAD3A, CSMD1, SEMA7A, KCNK9, SLC17A6, TRIM31, NALF1, ACBD6, PACRG, ZMIZ1, GNG2, MTUS1, CYP24A1, HLA-DPA1, SLCO2B1, ATP10D, SLCO3A1, CCND2, AFAP1, UGT1A8, HLA-DOA, ST6GAL1, CACNA2D1, NLRP5, PSD3, PRKCA, DAPK1, MUC22, TMEM132D, DSCAML1, CCHCR1, RPH3AL, PGAP4, COL4A2, ABCA4, DNER, PDE3A, SLC24A4, CRYGC, AQP1, IAPP, HAL, TCERG1L, NAT1, SERPINA6, LAIR2, ESR1, ZNF778, SLCO2A1, TRPM5, GRIN2B, SULF1, MTHFD1L, PKD1L2, ADGRD1, GALNT18, HLA-DPB1, RACK1, GRM8, SHC3, EIF5, C1R, APOL6, PRKN, APOA1, COMT

Column: 12915_2024_1828_MOESM1_ESM.xlsx-Table_S7-Unnamed_22
Genes (176): PTPRG, ADAMTS17, RBFOX1, MAP3K3, COL12A1, HECW2, ALPK2, POR, ST18, NRCAM, FGF22, SDK2, RIPOR2, TNS1, ITGA11, DOCK8, EFCAB6, HDAC7, COL24A1, CPNE4, STX8, HS3ST4, LDLRAD4, MOV10L1, GNA14, SLC7A7, NFATC1, NELL1, CRYL1, DOCK4, MTMR7, CUX1, SYTL3, RFTN1, NLRC5, CAPN13, RAB27B, XYLT1, ZFHX3, PDE4B, ITGA4, TXN, ASS1, MYOM2, MYO3B, MGMT, TGFBR3, SFXN1, FTO, GCNT2, TRAM2, JPH3, PRKCH, PIK3CD, PADI1, KIAA1217, NEDD9, EHF, PTPRD, NCS1, ATXN1, EI24, FGFR3, IGFN1, GALNT13, CDH13, MTHFD1L, ABCA1, PRDM16, LDB3, DNAH8, ELMO1, MUC19, FRMD6, TRIM26, PNLIPRP1, ADIPOQ, CHST10, HSD17B3, SRGAP3, PDE7A, LYZL1, MBP, KDM4C, GALNTL6, CARMIL3, HNF4A, CARMIL1, CDKL1, TRIM9, PCSK2, NUAK1, FHIT, CSMD1, CACNA1G, LOX, TPK1, AKAP6, FAM107B, GRIK2, MYRIP, ABCA4, CYFIP1, PDE6A, TIAM1, LPAR1, MACROD2, MARCHF1, PNPLA1, LRCH1, DTNA, OPCML, PEBP4, MGAT4C, IRS1, ARHGAP25, IGFBP2, COL13A1, ASIC2, PRKG1, SLX4IP, APOL4, UGT2A1, TMEM132D, RAI14, CACNB4, CEP128, FIBCD1, KIF26B, ABCC6, LHX4, SUGCT, GRIK3, PRR16, AMBP, CELSR1, RNF166, CTIF, VWF, IGF1R, IGDCC3, USP20, BOK, TRIM6, GPC6, XKR4, PRKCE, PRKCB, TLE1, AHNAK, LMCD1, SLCO1C1, MYH8, COL18A1, PDCL, TENM2, NPAS3, WDPCP, HECW1, AGBL4, KCNAB1, RPS6KA2, PAK5, DNAH17, ADAMTS2, ZNF337, HLA-DOA, TENM4, ARMC9, CCDC8, MEIS2, MTUS1, SASH1, AKNAD1, FANCA, CACNA2D3

Column: 12915_2024_1828_MOESM1_ESM.xlsx-Table_S7-Unnamed_28
Genes (167): KDM2B, PIGZ, P2RX5, PARVB, TCF7L2, SBSN, RBFOX3, DOCK4, ADAM19, TMEM132C, HIPK2, SLC6A19, MYO16, GLIS3, JPH2, MAGI2, DOK6, NTRK2, OSGIN1, SORBS2, FRMD3, TMEM150C, KIF26B, ACOX3, CNTN4, CLMP, SLC13A3, CDH13, HLA-B, LYZL1, ACADS, UNC5D, FAM117B, SORCS2, LPP, PTPRM, TMEM175, MSI2, ABCC8, CREB5, UGT2A1, RFTN1, GRIN2B, MCTP2, PDZRN4, CSMD2, ERBB4, MEGF11, NCK2, INPP4B, LRP1B, PRKAR1B, ATOH8, LAMA1, LRRK1, CSMD1, NAALADL2, COG2, ITGAE, RARB, PTPN14, MYT1L, WWOX, COL4A1, UMOD, SLC8A1, IGSF11, DNAH11, PRDM6, EFCAB6, IGDCC3, ANK2, NEIL3, RYR2, MGMT, LDLRAD4, BNIPL, FAM114A1, ARHGAP8, GCNT2, BCAS3, PCDH15, RBFOX1, DPP6, RIT2, FHIT, SPTBN5, SHISA9, LRMDA, ANKDD1A, ADCY2, CCBE1, SYNPR, AJAP1, PRMT8, FKBP9, CMTM8, ST6GALNAC3, RCAN1, SPTB, DNAJC15, COL24A1, PRKN, MAPK9, DPF3, TMEM51, KCNMA1, PLAUR, CACNB4, PCSK5, PCSK6, HMGA2, IGF2R, NFXL1, GALNT18, OVCH2, VAV2, SYN3, PDE10A, ADGRG6, CLSTN2, FMNL2, RHBDL3, FGF22, TBC1D14, CDYL2, BNC2, STOX2, PRKCE, PRIMA1, PLD5, SLC8A3, REC114, COL22A1, BCL9, ARHGEF28, FLI1, SPACA3, LGALS8, RASA3, OCA2, THSD4, LTBR, CNP, SLIT2, VCAM1, CACNA1C, FCER2, ERC2, PLPPR5, CDCP1, TEKTL1, BLNK, PTPRD, NAT1, CAMK1D, TEAD4, CEP44, BCL3, ST6GALNAC2, NLRP11, MCC, ZC2HC1B, CACNB3, APBB1IP, SEZ6L, MACROD2

Column: 12915_2024_1828_MOESM1_ESM.xlsx-Table_S8-Unnamed_4
Genes (158): TTR, SORCS2, BTBD7, RARB, SYNPO, PARD3B, DPYD, FAF1, KIN, TNPO3, AMPH, CA10, PHF21B, COLQ, WWC1, ZNF180, RYR3, CDH4, SLC13A3, OAT, RAPGEF4, UNC5D, COL22A1, ZDHHC19, TRPM8, PML, DAB1, AHRR, GRIN2A, ACOXL, GNA14, KANK1, SDK2, ETFA, PIEZO1, SLC38A9, ZFP1, FAM20B, FOXJ3, NCOA3, ATG7, RXRA, NAV3, MNT, KIAA0930, CTC1, PTPRD, TWIST2, FGF14, NETO1, CADPS, POMP, LINGO2, PYROXD2, GTF2A1, NFIX, SDK1, UBE2E3, PDE1A, GALNT18, HELZ, TNS3, SPAG16, KLF12, IGF2BP2, CEP112, ATP10A, ARID1B, SEC16B, PRICKLE2, TEX2, ZFHX4, CYP4F12, RTN3, IFT57, CSMD1, RXFP2, F13A1, SLC12A1, TFB1M, CDH13, EPB41L4A, ZDHHC23, TMEM132D, TDRD9, SHANK2, NEGR1, LARS2, COPZ2, ROBO1, SAMTOR, MAGI2, IQCE, ERG, SEMA6D, PCSK6, DOCK4, ASTN2, KCNMA1, FSTL4, GABBR2, PGM5, BPIFB6, DNAJA2, VAV2, OPCML, MCTP2, DHFR, ST6GAL2, WWOX, CLEC4M, CENPO, MTR, SIRPB1, CD109, CLU, RGS9, VANGL1, HIVEP3, LAMA5, UNC79, CUL4A, IQSEC1, RPS6KA2, ADCY3, NOX4, UGT1A8, SLCO2A1, FAM171A1, CAMK1D, LRP2, MGAT5B, CMTM8, PLSCR4, RALYL, UGT1A4, KAZN, WHRN, OSBPL3, ZNF385D, ATRN, ELMO1, SLC14A2, GNG4, NOS2, RGS7, PARVB, TBC1D21, CEACAM20, UBXN7, ADAMTSL1, SCARA3, SLC9C1, TMEM135, TTC8, AAMDC, AUH, CREB3L2

Column: 12915_2024_1828_MOESM1_ESM.xlsx-Table_S8-Unnamed_10
Genes (134): UTRN, MAP3K5, LGI2, GNAQ, FRMPD1, FCRLA, EIF1AD, SLC39A11, MREG, ASL, SYT9, ERBB4, ERI3, CCDC90B, ADAMTS17, EXT1, MTREX, NRP2, LRRC72, FAM107B, TCF7L2, RBFOX1, LRGUK, PID1, TENM4, RTCB, CCDC88C, WDR64, RAB20, SLC24A5, RARB, PDE10A, TAPT1, RAB6B, CDC7, L3MBTL4, NEDD1, NFX1, TRPC4, PIK3C2G, MCTP1, MACROD2, SHANK2, BPIFC, GSDMC, NEDD9, ACO1, SMAD6, CYBRD1, PCDH9, SMCO4, SLC24A3, GRIN2A, HHIPL1, CLMP, CLU, RBM47, BPIFB6, TMEM132C, DLEC1, DNAJC10, CYP11B2, CACHD1, XRCC4, SPON1, RALGAPA1, SORBS2, PTPRO, PDZD2, SLC38A9, SIRPG, HNRNPC, SMYD3, DPH6, EPC2, CRISPLD2, LDLRAD3, STAT1, ADCY3, ESR1, TRERF1, CXCR1, VPS13D, EYA4, COL4A3, PDE1C, CARD11, CACNB2, RIT2, TPM4, RASSF2, SCN2A, CBLB, PLCB1, AGO2, DNAH6, UMODL1, PARVA, MCPH1, TMEM225, TBC1D1, RFC3, FCER1A, LSAMP, CHCHD3, OR56B1, LRRC4C, GABRA4, SLC22A23, KIAA0319, NFATC2, PCSK6, NPAS3, GZMA, OSBPL3, OPA1, SLC13A5, PLPP1, HIVEP3, ERV3-1, ITGA6, MAGI2, OTUD7A, R3HDM4, CRHR1, PRKCE, CTNNA2, CCDC3, SORCS2, PCBP3, ST6GAL2, ERVFRD-1, MTSS1, ADIPOQ

Column: 12915_2024_1828_MOESM1_ESM.xlsx-Table_S8-Unnamed_16
Genes (169): CAMTA1, TENM3, BNIPL, COG2, BCL9, CLYBL, TEAD4, XKR6, RARB, TSPAN13, ABCC8, TMEM117, PTPRD, NLRP11, UMOD, CLSTN2, MEGF10, ZBTB38, LRMDA, GYPC, BCAS3, BCL3, NOTCH4, UNC5D, RFTN1, HS3ST3B1, TMEM51, COL24A1, DRC4, CREB5, CSMD2, PRKCE, FKBP9, SPTBN5, PRKAR1B, BNC2, SAMD4A, INSR, PRDM6, SLC28A3, RHBDL3, RBFOX3, PCSK5, CACNB3, KDM2B, SLC8A1, FHIT, ERC2, BTNL2, SYNPR, TMEM132C, CACNA1C, PSORS1C1, GCNT2, DOK6, CES5A, EFCAB6, VAV2, PCDH15, FLI1, LTBR, ST6GALNAC3, PCSK6, PIGZ, CDYL2, ADAM19, TMEM175, CLCN7, CACNB2, HLA-B, PARVB, OCA2, TBC1D14, AJAP1, CCBE1, TRPM8, SPATA13, FRMD3, SLC39A11, DOCK4, WWOX, ACADS, SLC8A3, CNTN4, STOX2, THSD4, CACNB4, MROH2A, ITGAE, MEGF11, MUC22, FGF22, RBFOX1, PTPN14, CDSN, LYZL1, CEP44, TNIK, INPP4B, NAT1, IGF2R, SEPTIN9, ANKDD1A, LAMA1, LSAMP, BLNK, SORCS2, PLPPR5, DPF3, ATOH8, SPNS3, ACOX3, STARD13, SYN3, PRND, FBXL14, COL22A1, GALNT18, CDH4, ST6GALNAC2, REC114, C2CD2, HIPK2, ADAM12, NWD2, HMGA2, SLIT2, EFEMP1, SPTB, LRRK1, SHISA9, PTPRM, IGSF11, NCK2, FAM114A1, LPP, ANK2, SPACA3, VCAM1, NAALADL2, RYR2, MACROD2, PRKN, LRP1B, MSI2, LGALS8, ADCY2, ERBB4, PDE10A, SLCO2A1, MYO16, SEZ6L, PLA2G4C, NTRK2, GPHB5, UGT2A1, CDH13, ITPR3, TCF7L2, PREP, OSGIN1, PRIMA1, ADGRG6, CNP, LDLRAD4, TMEM150C, GRIN2B, CAMK1D, PRMT8

Column: 12915_2024_1828_MOESM1_ESM.xlsx-Table_S8-Unnamed_22
Genes (142): NAT1, ST3GAL4, IAH1, MYO18B, ITGA8, CSMD1, ADAMTS17, PITPNC1, CDH13, MGAT5, GALNT2, PTPRT, TBKBP1, FGF2, MLKL, CLEC17A, ATP10A, HHAT, RBM47, DPP10, AKAIN1, NAALADL2, ABCA1, TENM4, SMARCA2, SORCS2, RASGRP1, CAMK1D, SGCZ, PIAS1, TSPAN9, STARD13, JAZF1, MYO15A, RIN3, SMOC1, CDK14, ARHGAP22, ASTN2, HEBP2, GRIN2A, SLC13A3, RAP1GAP2, SYN3, DRC4, MCPH1, PFKFB3, USH1C, DUOXA2, CRACD, NECAB2, CAMTA1, TRIM41, CTBP2, TARBP1, RGS7, MLLT1, POLR1H, DBH, CNTN4, RORA, CELSR1, MBP, CCDC197, ADAMTS2, PSMB4, CARMIL1, RBFOX1, ARHGAP11A, LHX4, PCP4, NCOA3, GPHB5, ELSPBP1, CBFA2T3, RGS6, PCDH9, ITM2C, ACTC1, LMF1, PARVA, RBFOX3, INPP5D, GRIK2, VPS50, FHIT, APOL4, GPRC5A, LDLRAD4, TBC1D22A, ITPR2, SEMA7A, PFKP, B4GALNT3, MAPK4, MAGI2, TSHZ2, ZBTB16, KSR2, DOCK4, PSORS1C1, PPP1R11, C2CD4C, SLIT2, MAN1C1, SEPTIN9, CTNNA2, WWOX, ABCA4, SLC7A7, DPP6, ABLIM2, SORBS2, HLA-DRA, FOXP1, KCNN3, CACNB2, NEDD9, GRM4, DGKB, ZNF337, LAMA1, DLGAP1, ADORA3, ATP11B, SLC38A8, FGF12, GPR78, ESRRB, UBE2QL1, MICAL2, DCD, DOCK10, CGNL1, UGT1A1, DSCAM, KIRREL3, IL1RAP, PNMA8A, FTO, PCSK6, SGCG

Column: 12915_2024_1828_MOESM1_ESM.xlsx-Table_S8-Unnamed_28
Genes (156): FUT9, RGS7, ARHGAP25, COL12A1, KIRREL3, RFTN1, TGFBR3, MARCHF1, ABCC4, MOV10L1, ASB4, IKZF2, TRIM6, MACROD2, CACNA1G, PXDN, ITGA8, GABRR1, MYRIP, CDYL, ADCY10, LDB3, IAH1, C10orf90, KIAA1217, ADAMTS17, COL13A1, ST18, TTC39B, PCSK6, SOX5, KCTD1, CEP128, USP13, FBXL7, SYTL3, IRF2, MN1, PARP15, CCHCR1, ST6GAL1, EI24, CDH13, LDLRAD4, ZFHX3, OTOF, LRCH1, NLRC5, RPS6KA2, MYH8, ABCA4, HDAC7, BNC2, RBFOX1, TRIM9, FHIT, AQP1, FGFR3, FARP1, LRMDA, AFAP1L2, MBP, GALNTL6, MEIS2, LOX, PRKCE, MICAL2, MB21D2, NLRP11, SLC44A3, GPR78, KCNAB1, LMCD1, DLC1, NELL1, GRIK2, CATSPERT, EVI5, KSR2, FMN2, MAGI2, PDCL, CDK6, FGF22, DUOXA1, EYS, SORCS2, NUAK1, TSPAN11, SFXN1, GNA14, OLFM4, RAI14, GPR37L1, LHX4, UBE2QL1, ZNF516, TENM4, PDE6A, ARSB, RBFOX3, CDKL1, ABCA1, TMEM132D, COL24A1, RAB27B, PTPRG, MLLT3, ALPK2, SH3GL2, MOB3B, TRIM15, ZBTB7C, AK3, ITIH5, PRKAG2, TPRG1, USP20, IGF1R, CSMD1, CHST10, PAX6, PNPLA1, DNAH8, HSD17B3, MCF2L2, HABP2, ANGPT2, SGCG, PAK5, VGLL4, ALOXE3, VAT1L, MGAT4C, FIBCD1, AGPAT3, FAM107B, ZNF337, NEDD9, MYOM2, CARMIL1, TRAM2, TRIM41, VWF, WWOX, ITGA11, AGBL4, RAP1GAP2, SUGCT, LRP2, CYB5R3, CCDC197, PIEZO2, ADGRL2, IGFN1, OPCML
